Paper: PMC5940770 (part 25 of 49)
Gene lists read by software from the paper's tables and supplementary files (Rummagene). Names were converted to human gene symbols, whatever the organism studied; row order is not kept.

Column: 41598_2018_25357_MOESM4_ESM.xlsx-Pathway_database-Unnamed_143
Caption: we queried the induced DE genes in the MSigDB database32. Nine of the top 1**5**  Supplementary table 5
Genes (267): HNRNPC IL4 FGD5 MAPKAPK5 FOXC2 PEX1 SCN9A FOXK2 PEX13 MED17 DAPK2 SEC22A PYCARD FGD1 CFAP263 SUPT4H1 OR2L2 WNT4 GRM7 PSMD4 PIK3CB TNFRSF10D OPN1MW2 OPA1 GCGR CBLB PTPRR CLASP1 PLCB2 SKP2 GTPBP4 HNF4A FADD CDKN2AIP IL2RA JTB PDPK1 POLR2B POLA1 SEH1L NAPA ATP1A3 BIRC2 GLDC TAF4 HSD3B1 HEYL ZBTB38 PSMB10 RPL19 KIF20B ATP2C1 CEP290 GAA SPN EFTUD2 PNPLA8 STK17B FBXO5 HCLS1 FAS HIF1A PRKAG2 TGFB1 FOXO3 TRPM2 KCNK5 NTS GPR65 TNFSF4 ZEB1 INS PLA2G2E SPRR2D TRPC5 DYRK3 DHRS3 MINPP1 DNAJB2 DDX20 GNB3 SERINC5 PPT1 MRPL32 VDAC3 CASR CLN3 HEXIM1 TBX5 CD6 GRM8 STX2 MYCN PLCE1 MAP3K6 RP2 NPC2 JAK2 SREBF1 TNFRSF18 CD247 ATRN XPO7 OR4C15 GTF2H1 BMPR2 FOSB RAD23A TRIB1 SIRT1 MAP3K9 PSMD11 DUSP4 KCNA1 RNF139 DMBX1 ZMAT5 RPS21 CHRM2 CDK13 KL NR0B1 TTK PLG MAPK8 IL17B NAA15 CASP7 PSMD13 LATS2 EIF3G IRAK1 RTP4 PLA1A GABBR2 ITPKA TAOK2 RPL8 COL4A3 RAE1 GNB4 AGO1 MAPRE1 SCARF1 F2RL3 REL POLR3F KCNAB3 COL18A1 RALA GYS2 RAB22A MMP14 MYL9 DZIP3 POTEM CACNA1C SPRED2 CAPZA1 SMAD4 SLC4A11 ELF2 TMOD3 VANGL2 DEFB4A NAGLU HCRTR1 SMURF2 TGFA LYN TRAF2 SSTR1 RIMS1 CCT3 CCNT2 PPP3R1 GHSR HMGB2 PGLS DFFA H2BC5 CHRD MAZ TREX2 PEX6 PLOD1 CORIN TNNT1 MAML3 PIK3R3 EIF2B1 TAC1 MAP4K3 ST3GAL2 CD69 SRCAP CHEK1 SLC22A6 NLRP14 GDE1 NRAS TRAK1 CGRRF1 PCSK7 OR2C1 GNG13 NFRKB PYGM PLRG1 TRPM1 KCNK15 GALNT3 SPRY3 RPN2 FKTN DEDD2 CRIPTO GNAI2 KPNA2 SLC35A2 RTKN PHLPP1 NR1I2 KIF13B RAB27B TGFBR1 RPS4X DRAP1 PCDHB5 FASLG FOXP3 PCLO SRRM1 POLR2I PSMF1 APEX1 ZNF112 PIAS2 CCNT1 GAD1 MED4 TRPV4 TP63 CCN1 DYNLL1 PTEN GLA MPHOSPH9 SHROOM2 RPLP1 ACKR1 CBY1 PRKACB PIGO PSMD7 SNRPD3 KCNE1 KIF5A HNRNPL ELOVL1 RPL11 ERAP1 PTPRC NOTCH2 MNAT1 OPRL1 F2RL1

Column: 41598_2018_25357_MOESM4_ESM.xlsx-Pathway_database-Unnamed_144
Caption: we queried the induced DE genes in the MSigDB database32. Nine of the top 1**5**  Supplementary table 5
Genes (272): SUPT5H SDHA NR6A1 ZMIZ2 GATA3 TNFRSF6B ZRSR2 EIF3H GIPR SYTL1 SMC1A GTF2H4 HGS SSTR2 RALY MYO6 MAP4K4 DFFA PMF1 TLK1 GFRA1 CEP57 PICK1 DNAJC1 APH1A DGKA NR0B2 TGFB1 JUP SLC22A7 RAB28 HNF1A ITPKB DDX21 ECE2 PPP3R2 HPCAL4 SPRR2E KIF5B PSMD5 NCAN MAFB SUB1 JAK3 MAP4K1 TRPM2 PPARA FLNA PPBP FOXO4 PLA2G10 PLCB3 ATP1A4 RPL13 MMP15 TGFB1I1 IRAK2 NPTN RPS3 KLK5 CHEK1 IL5 GNG4 MAPK8IP1 CD63 TSHR FPR1 UBA52 ELOVL2 ZFPM2 NME5 KCNB1 SHH SPRY4 SLC35A3 CAPZA2 GAD2 SHC1 KPNA3 TMOD4 TNFRSF18 GNG2 HCRTR2 FASLG NAPG SOCS1 CLN5 PCDHB6 S100A1 TRAM1 PIGP GTPBP4 FBLN5 HS3ST1 SNRPF TRNT1 CHRM3 CD2AP CCDC88A SAMD4A GLRX RPS10 TARBP2 FGD2 SLC4A11 LIMK1 ZFP2 TP73 TIMP1 HNF4G PSMD12 MYF5 RAB31 MED23 SUMO1 RIT2 OPRM1 MYLK RPS23 TNNT2 MED21 ERBB2 TAC3 TAF6 HAS1 TRPM3 GLA KCNE2 VEGFA IL17RA MAP3K7 CCT3 STRADA RPLP2 AVPR1A CDC27 CCT4 DFFB PDPK1 MDM2 CCL3 DNAJB4 SCG2 NRCAM HEXIM2 PIK3CD SLC9A1 PIK3CA MED6 FOXN1 DIAPH1 STK3 FGD6 DAB2 POLR2J F2RL2 PYDC1 KIF1A CAV1 CLCF1 CD70 RORA RIPK1 CCNY CDK2 CHRM1 PEX16 ST3GAL6 KCNA10 CP TGM3 TRIAP1 USH1C TGFA CAPN15 PSMD8 OR4C16 TUBD1 FST KCNK6 RACGAP1 CASP8 PRDX6 GUCA1A COL19A1 IL2RG FLT1 RAD23B POLR3GL PTPRC RAD21 GLCE IRAG1 GNAI3 GAL NFX1 SIRT2 PLA2G15 RELA PLA2G2F DAPK3 EHF DYRK1B PIM1 SCNN1B PSMB2 GTPBP1 PML MARK1 OR2L3 ATP5F1A KIN RPS4Y1 TRPM1 NAA16 SYK ELF3 RPE65 HRAS PRKCI MAPT DYNLL2 EIF2S3 GRM8 FASTK EMP1 POLB GNB5 POLR3G INSM1 POLR2D OPN1SW HSD3B2 CORO2A KCNK17 MRPL12 BIRC3 CHMP1A GALNT5 SEC22B PLCB1 WNT5A CDKN2B DUSP5 EBP PEX1 RPL9 PEX14 YWHAH PTPRS MOGS PEX6 DOCK1 SCIN FOSL1 HCK PIK3R5 CCND2 PNPLA8 RALB PPP2CA HPGD MAX SRSF1 PSMD14 FFAR1 OR2H2 NR0B1 NTSR1 BPI HMGB2 CACNA1F

Column: 41598_2018_25357_MOESM4_ESM.xlsx-Pathway_database-Unnamed_145
Caption: we queried the induced DE genes in the MSigDB database32. Nine of the top 1**5**  Supplementary table 5
Genes (267): FFAR2 CETP BSND KLK8 SPRR2F CD69 HSPA1B NOCT TUBE1 POLR2J2 PLA2G3 TAC3 DUSP6 TAF7 TACR1 IRAG1 GLMN PEX1 CD72 IRAK3 DNMT1 MED7 MSTO1 CCND3 MAPK1 STK36 TRPM5 CRIPTO GZMA NTSR2 PSMC5 ERBIN KIF1B PPARD CHMP1A TRPV5 GUCA1C NBEA OPN3 DYRK2 HNF1B SDHB CBL GCLC SIAH1 SNRPG NCBP2 HOXC10 GNG3 RPS5 GALR1 NDST1 CHRM2 NAP1L1 POLR2E BLK HBS1L POLR3GL ECE2 GNG10 KLHL2 SLC9A7 FOXP3 PLA2G4B UBE2A PPP2R1A ITGA1 PIK3CB ZFYVE16 MED24 TRIP6 PLCB2 TAF1L TPM1 RBFOX2 TNFSF18 OXT CAPZB GLYAT HCLS1 SPG7 POLR1G RANBP2 DNAJB5 TSPAN31 ATP5F1B HEBP1 PSMB3 RIPK2 KCNA2 SMC2 SMC3 NUDT2 CDKN2C GLRX2 MMP16 KCNK7 KCNK3 HNRNPAB RAD1 PPT1 ELF4 PXK CCT6A HNF4A PPARA TBX2 RPL13A CCT4 UNC5A GFRA2 PSMD2 ZFP28 MED6 MARK2 FGD4 CDC34 DDX24 PEX6 SMAD3 EPRS1 FASTK MAP3K8 HSD3B1 GALR2 PIGA OR2S2 FLNB CCL5 MYLK2 TNNC1 PGK1 OR4C3 CACNG4 PLCB1 FMOD NR1H2 RXRA APH1B RAN TARBP2 PSMD6 DHCR24 STRADB GTF3C1 DAXX WNT5B SIRT4 POLR3H FOXL2 SURF1 DLG4 DGKB KALRN PCDHB9 KPNA4 MDM4 SCRN1 CIAO1 EID1 PSMD13 GALNT6 GNG7 ZIC1 SLC35B2 MAP4K2 KCNG2 TLR1 CLIC4 IL17RB FGF2 POU2AF1 PLCB4 GNAQ TLK2 TRERF1 PITPNM3 CXCL8 RPS10 SSTR3 TRPM2 CHRNA1 THY1 CCDC88C IL1RAPL2 OR2L8 CORT EIF3A RAD50 DZIP3 USH1G DCTN2 SCN1B PIK3CG ELOVL3 TGFB2 ZNF136 MSTN LIMK2 SEC22C SCG5 NRP1 PLA2G15 SLC22A8 FPR2 GABPB2 DFFB HCFC1 NRG1 SEPSECS GRPR FCER2 IL32 MARK4 PPIA SPMAP2 SELENOS RPL21 MBD1 REN PIF1 KDELR1 STAM RAB2A SOCS3 RPS3A SULT1A1 MC4R PSMD9 PRKACA FOXN3 PEX16 NR0B2 RPGR PTPRT KLHL7 CNTN4 RAB35 HSP90AA1 SCNN1D NLRP3 ATP1B1 RPS24 TNFRSF6B MYF6 FOSL2 CDK4 NPM2 KCNB2 DOK1 COL1A1 POLD1 STX1B RAB4A CAV2 GLRA1 TMEM8B CXCL12 F2RL3 PIGQ EIF3I AVPR1B ZNF423 SRSF11 EGFR HPRT1 MAPK8IP2

Column: 41598_2018_25357_MOESM4_ESM.xlsx-Pathway_database-Unnamed_146
Caption: we queried the induced DE genes in the MSigDB database32. Nine of the top 1**5**  Supplementary table 5
Genes (256): GNPAT SLC26A2 TNK1 CLN3 KCNMB1 UNC5B RIDA CHKA SMC3 POLR2J KPNA2 FSTL1 BST2 CEBPG SPRR2G TRNT1 DCC MAP4K3 AVPR2 KCNK4 HNF4A GALR3 ELF5 MTX2 RPL14 CD70 IRAK4 NCKIPSD SSTR4 DIABLO TTK PPP3CA ATP5F1C TRPV1 DNAJC4 FOXO1 GNRHR GUCY2D SIN3A RAB3GAP2 SLC35B4 HDAC10 RAB5A ATP1B3 IL4 HAMP TAF4 TM4SF4 EIF3J TPD52L1 GLUD1 FOXL2 PIGB STK38 EDA SIRT5 FOXS1 MAPK8IP3 TARS1 PSMD7 RPS27 SOD1 GMDS KCNC1 MECOM FGF1 PPA1 FGD5 MRTFB PICK1 SP100 CCS PPP6C TAF9 CD79B TUBG1 HSPA9 CHRNA7 HNF4G NAP1L2 OR4C6 POLR3K CASP7 FSCN1 MAP3K9 FFAR3 TRIM28 HSP90AB1 SERPINA5 CD79A PRKACB TAMM41 PPARGC1A PPARD OPN4 PLCB2 ZFP37 MYLK3 ENAH CCT6A ZFYVE9 OR2M2 POLR3H TRAF2 OR3A1 NDST2 RGN CXCL13 MAPK10 CCL8 PSMB4 POLD2 MED1 EREG THOP1 LMTK2 FCGRT HTR1A MARK4 RPS25 SIAH2 HERC5 OXTR DR1 UBE2B FOXD3 GTF3C2 EIF3B MMP17 ITGA2 TNFSF18 HOXC5 PCBP4 SCN2B IL18 NMI KCNA3 PIK3R1 PKD2 PLA2G1B RAB22A GZMA RANGAP1 DHCR24 PSME1 DDX11 TAS2R1 KDR OPN5 HRH1 TSSK2 TLR3 TBX3 SEC23IP RAD17 RIPK3 CHRM3 HPS4 RRH CCT6B IL9 TPT1 KIF1C ELOVL4 KPNA5 NRIP1 ZNF24 SET ERCC6 PLA2G4A MYO6 TAB1 GNG4 DDX47 CCL11 GATA1 ELAVL2 GALNT7 SNRPN SCNN1G PIGS E2F1 GNAS CRHR1 TJP1 WNT6 PTPRU TGFA NCSTN APOA1 MSMO1 POLR2J3 CALCRL COL1A2 UCP1 KIF5A GALR2 PEX19 GHR PLA2G4C MEIS2 GATA3 NR1I2 RPS4X MED26 MCHR1 NRP2 STAM2 SDHC PGK2 DUSP8 RAB30 RBM3 PRDX2 MEFV CBLC SMC4 CIB1 RAD51 HSD3B2 SULT1A2 PSMD14 SRSF2 DLL4 CDC42 NR1H4 PDE7B DOK2 TRPC1 CHRNA4 KCNH1 GCLM RPS6 SPSB1 USH2A RAP2B PSMD3 KPNA1 NR0B1 CCNH GNG11 LALBA PLCB3 TNNI3 DGKD FLNA SEC22A TLR6 IL3 EHMT1 GLRB RPS11 CAV3 BLNK COL4A3 CDK5

Column: 41598_2018_25357_MOESM4_ESM.xlsx-Pathway_database-Unnamed_147
Caption: we queried the induced DE genes in the MSigDB database32. Nine of the top 1**5**  Supplementary table 5
Genes (262): MAPK11 AXIN1 DGKE FOXO1 OXTR SEC22B PCSK9 HOXC6 CHRNA1 CIAPIN1 MAST1 KCNMB2 PLA2G4C RPS7 STK38L IRF1 PSMD2 HSPD1 POLR2K RPS12 CCT7 NECAB3 PLA2G2A RPS11 ERAP1 HOXC5 HCRTR1 SDHD DMPK SNW1 HS3ST3B1 H2BC9 TAF7 TNFRSF8 ELAVL4 CXCR3 PIGT KL TRIAP1 POLRMT KCNK5 GNG3 ITM2B HEXIM1 TCEAL1 MNT ELK1 MAP4K1 RAB5B PSMB5 HSPB2 BTK PLCB4 STAB1 CHRNA7 TSSK3 RANBP2 TAS2R5 MED12 RS1 TBP DDX54 MMS19 SHROOM2 NRTN THY1 TRPV2 PRKCZ RPS26 MED27 FSTL3 OR4D1 TRPC3 PPARGC1B DRAP1 BMPR1A TRPC4AP PSME2 TLN1 FGFR1 IL18R1 GCH1 APOA5 KPNA2 FOXE1 NSD1 TRPV5 SRSF3 TPT1 VIM LTK SERGEF GNG5 DNAJB13 OR2M3 RPS27A KCNA4 PPP3CB TOR1A MPV17 MAP4K4 STAT1 CCT6B TRAF6 INHBA PNPLA3 CALY GPAA1 GMPS CFLAR CD247 SLA2 EIF2AK1 RAB31 CNOT8 CCDC88A RPS4Y1 LBP PSMD4 NDST3 CIDEA PTPA DUSP1 POLD4 DRD1 RAD51B RAD21 RAB26 COL4A4 RAD9A PDYN POLR3K NR5A1 GCGR MSRB3 PLCB3 OXT WNT7A SPDYA RPL15 TUBGCP2 PYGB DDAH2 PTPRZ1 CCS HNF4G DIABLO RIPK4 DUSP9 CRHR2 EIF4A2 FOXO3 GCLC HSP90AA1 ICOSLG RBM4 PSMD8 GUCY2F SIN3B PIK3R2 UBE2N GNA12 PI4KA CHMP1A KCNH2 HSP90B1 FGF10 SLC35C1 GALR3 HRH2 PRKACG KIF3B PPT1 ZFP90 MAPK9 NR6A1 PPARGC1A HCLS1 TAOK2 CD81 TPX2 PIF1 FSCN2 OPRD1 GPER1 MYOD1 NAA15 TNFSF15 ERCC8 GLUD2 NAP1L3 SMURF1 F13A1 PIGC EGF LATS1 SULT1B1 CDK5R1 TEAD3 UBB MRTFB IL4R FGD6 ATP5F1D GTF3C3 GHRHR GATA4 KCNC2 EIF3C HDAC11 MYO6 E2F6 PRG3 ITGA2B POLR1G COL2A1 NR1I2 PLD2 GNG12 KHK SPSB2 VEGFA SERPINE1 ZNF274 SSTR5 UCP2 TEP1 SMC4 MID1 PLEK SFTPD MYL11 POLR2L CDC23 CDH1 RERG PEX26 TNNT1 SEC62 FOXL2 RCC2 GCM1 RGS11 ATP1B4 FUBP1 KRR1 GALNT8 MMP2 CCL2 CASQ1 NOD1 XCL1 TINAG ELOVL5 KPNB1 SRI SLC26A3 NEFL TLR4 FGD1 CD72 TIMM10

Column: 41598_2018_25357_MOESM4_ESM.xlsx-Pathway_database-Unnamed_148
Caption: we queried the induced DE genes in the MSigDB database32. Nine of the top 1**5**  Supplementary table 5
Genes (262): TRPV5 TARBP2 KIT PTGDS CDK6 FXYD6 SLC35D1 PSMC1 TUBGCP3 PPP3CC CMKLR2 RPS5 NCSTN EIF3D HS3ST5 POLR2I BMPR2 SRSF4 KCNA5 STK4 CD79B RAD50 CD2AP HDAC6 TP53 ZIK1 PRKACB SULT1C2 FOXF1 SEC63 RTP3 NOX4 SHH RPS8 MAP4K2 RNASE2 GALNT9 EIF2AK3 CHUK HSPBP1 KREMEN1 IL18RAP LATS2 ELF1 TFCP2L1 RPA1 ZNF282 PSMB6 ROCK1 HNRNPAB RPS17 SGSH RAB33A DNAJB13 TNNT2 CCDC88C PDCD5 CD276 TPD52L1 OR4D11 EIF4A3 HTRA2 KCNC3 AXL SLC26A4 KRAS ATP2A2 UBE2N GPR143 RPS12 PLEK2 CDC14A PIGU PRKCA ERO1A F2 PLCB4 UBE2V1 EGFL7 VEGFB GAST SPO11 DYRK1A NDST4 HSPE1 CRADD TIMM13 GNG13 SGSM3 PIM1 PIK3R3 TRPC4 TSSK4 CXCR4 POLR3C ELOVL6 DYRK1B PRG3 PSMD3 KCNH3 PMCH HCRTR2 TNFRSF9 PRDX3 MNAT1 RAD51 POP1 WNT7B MYO7A TNF DGKG FGF11 RAB5C CIDEA NAA16 MAPKAPK2 NR5A1 MMS19 CD82 GNG7 TXNDC5 REEP1 HEXIM2 CDC26 NCKAP1 CAPRIN1 RFC1 ORC2 GCLC CNTN4 TRPS1 DNAJB6 HOXC6 CDK1 KPNA3 STRADA IFITM1 GTF3C4 FGFR4 KIF4A TRIAP1 SLC22A16 DUSP10 CAV1 XCR1 ITGA5 TACR1 NAP1L4 MERTK PSMD5 CHRNA4 TRAT1 DRD2 SNX6 NF1 RBM45 STAT2 LYN OPRK1 FIS1 IL6 MYH10 SPSB4 SLC1A1 FSCN3 PLA2G4D HRH3 RAD51C RASSF1 PPA1 GPS1 MAPK12 SLC25A1 POLR2L GPX4 NTSR1 XIAP PPP1R13L LCAT TGFB2 PSME4 OXTR GMPR STC1 PLA2G2D PENK P3H4 HAP1 CCKAR CHEK2 JARID2 TBX10 GCK MED30 TLR6 STAB2 FOXP3 CCT7 POLE MAP4K5 HOXD13 CILP TLN2 MMP20 PLP1 PAX8 PEX3 GNAI2 NRG1 RPS27 DNAJC19 SEC22C ELK3 KCNK6 FGD2 GATA6 NCOA6 DDX56 INHBB PPAT COL4A2 SMURF2 CCT8L2 IRF2 EVL EBI3 MT2A RPL18 SBF1 POU2F1 TRPV6 GABPA PROC SLC10A1 UCP3 HSPB8 GCHFR NR6A1 KCNMB3 GDNF MED13 PSMD9 SPOP DERL2 RGS12 TMPRSS11D TAF8 HDAC4 DEDD FOXO4 OR2M4 PIGF SMAD2 APOC1 TCF25 BTN1A1 NTN1 IGF1 PLCG1 GHSR CCND1 ATP5F1E

Column: 41598_2018_25357_MOESM4_ESM.xlsx-Pathway_database-Unnamed_149
Caption: we queried the induced DE genes in the MSigDB database32. Nine of the top 1**5**  Supplementary table 5
Genes (257): PREX1 IRF3 PRC1 PSMD6 RERE FPR1 EIF3E SLC35D2 ROCK2 GPR12 FOXP3 SLC10A2 TAC3 PSME1 SUMO1 GALNT16 HNRNPF TAC1 TXNDC5 IRAK2 RTP4 GPD1 TRPC5 POLR2K STUB1 GATAD2A RAD52 FGF12 CCL11 COL18A1 SLC67A1 TMPRSS6 IL19 FOXF2 PTPA F7 RPL18A GHRL OR4D2 CBX1 PPP3R1 CDC14B HTRA2 UTF1 PQBP1 NCBP1 TLR7 CIT CCND2 CCKBR CDKN1A TBL3 TRAF2 EIF4B UBB RNASE3 IGF1 CAVIN1 GCK TSSK6 MET YWHAB KCNK7 CASR RPS28 TIMM17A SMAD3 MYH6 HRH1 MED4 NTN4 KTN1 CIRSR LATS1 HSBP1 PIK3R5 ELL RPA2 PLA2G2E NARF MSC ATP5PB KCNMB4 PRKCA KCNA6 SLC30A5 GABPB2 UBE2V2 FLNA CRTAM MNT P2RY1 CD28 IFI16 HS6ST1 TBX19 LCK RBM5 EGR2 PPBP LMO4 CHRM1 RB1 SRSF5 GNAQ ZNF350 TSPO GTF3C5 VIP DYRK2 ECD HOXD13 PSMC4 PMP22 RGS14 JRKL GNG8 SEC23A TAF9 F2 PIGV ORM1 B3GAT1 BNIP3 SP1 LECT2 FGD3 SIRT2 TGFB1 PF4 MAP2K1 RPS27A CRKL PTGES ATP2B1 SELENOS RPS6 RAD51 PSMD4 SIGIRR KIF5A PSMF1 HDAC5 PRKCD FBXO17 CDCA5 POLE2 CD14 ELOVL7 OAZ3 FKBP1A HPGD PSMB7 CD276 CD83 NEUROD2 DYRK1B BTN2A1 TGFB2 SLC25A20 H2BC11 KPNA4 SRPK1 MAP4K3 MRPL12 MAD1L1 DEDD RABEP1 TESMIN SLC1A2 MED14 PPARG TGFBR1 RAB35 RFC2 DNM1L PPARA URAD OPRL1 NSDHL HCRT PINK1 NDC1 TNFRSF6B STRADB OR2M5 PDGFRB GCG WNT8A GNG2 OCRL IL6R CRIPTO DRD3 FYB1 DGKH MMP8 NCKAP1L HIPK3 DNAJB6 NRIP1 TPPP GDNF DHPS CYP11B2 ELF2 TRPV1 PEX6 POLR3G TPX2 ZNRD2 RPS19 TNFSF15 SMPD1 PLA2G4F DOC2A TRPV6 CD81 TUBGCP4 MAPK13 HACL1 IGBP1 RALA PDCD6 SPCS1 HRH4 POLR1G PTGDS PA2G4 PLEKHG2 MARK1 APOE ZIM2 GPS2 PIGK GLP2R GCLC TTK ITGA9 MAPK12 SHPK PRKCB STAT3 KCNH4 PROK2 KCNC4 NFKBIE IGF1R NUP107 DEDD2 EIF2AK4 CHRNA7 COL4A3 VEGFA NDUFB8 GRM8 CDK7

Column: 41598_2018_25357_MOESM4_ESM.xlsx-Pathway_database-Unnamed_150
Caption: we queried the induced DE genes in the MSigDB database32. Nine of the top 1**5**  Supplementary table 5
Genes (260): GHRL NSD1 DRD4 PAIP2 SLC22A2 CLASP1 ITGAV TBX3 ZIM3 NECAB3 FGD4 EDA STAT4 CD79A MAP4K4 GUK1 TARBP2 WNT8B ATP5MC1 P2RY10 IDH2 PPARD CCND3 RPS7 KCNN2 TBPL1 CCL2 FBLN1 ELF3 RAB3A ZNF396 VEGFA PDCD7 RBBP8 LATS2 KPNA5 HSF4 MAPK15 PTGES POLA1 SPG7 SIT1 OR2M7 TRIM63 CDCA8 PRKCB CITED2 RPA3 TLR8 B3GNT3 CD82 GALNT15 FST MMP9 TLK1 PRKCD CYSLTR1 FOXH1 EIF3F PIP5K1C HDAC7 ITGB1 MAD2L1 APRT RPL19 MT-ND1 TRIB1 IL6ST UBR3 OR4D5 OPRM1 SLC27A1 SLC1A3 GNG3 H2BC12 PREX1 CCR1 NUMB MSTN TIMM17B PSEN1 KCNIP2 RPS9 PDGFRL FGF13 OPRK1 GABBR1 ELP1 ELL2 E2F1 HS3ST5 IKBKB OPALIN ZACN GDF15 FKBP3 GP1BA CXCL1 GNRHR FBXO2 DRD1 LIMK1 GAS7 CHRNA7 CBX5 TPR SOCS1 PLA2G5 TPD52L1 NSMAF SEC23B GLO1 SMPD2 MYC GNGT1 ELOC GLI1 SLC31A1 NCK1 DYRK2 FLNB PSMC5 HSBP1 RHEB POLE3 TRAF6 COL4A4 PRKCE RBM8A PLA2G3 KCND1 PPM1M SRSF6 MED16 UBR5 ORM2 TGFA CDKN1A PRICKLE1 RBM6 NRAS PMCH PEX7 TP53 VIPR1 TRPM1 HSPB1 CDKN1B CAV1 RALB RET TNIP1 SLC25A10 SLC11A2 GCLM RBCK1 KCNMB1 PPARGC1A CRYAA TGIF1 RPS13 TNFSF10 SERGEF PIGW CD84 SAG CD28 HADHB RPS6KA1 GNLY DOCK1 EEF1E1 PRIM1 HTR1A NUP133 CD37 MSC GCLC RAD54B UBE2N KCNB2 PSMD5 DNM1L GPD2 DGKI MYH7 PSMC1 CITED1 KIF5B MINK1 MAP2K3 EP300 SMAD4 HSPA2 ADGRA1 IL1A GPX1 SLC36A1 STAG3 TTN COL4A3 EGR3 NCOA6 POLR3H MAPK14 TOB1 IGF1R PRKCG NFKBIL1 LAMP1 HRH2 MED7 PPP2CA ANOS1 XIAP HCRTR1 ENPP7 RPAIN CHRNB1 GTF3C6 MARK2 TOR1A CD209 XRCC6 PTGES3 PIGO EIF4G2 DFFA IGSF1 ATP2B3 GABARAPL2 UHMK1 PPP3R2 RNASE6 DKC1 TAB1 MSL3 IGFBP3 BUD31 CHST2 BRAP SRPK2 TUBGCP5 RPS2 PSMB8 DEDD2 FAAH RAD51B IRF7 CDC23 RGS16 PSME2 PSMD7 GCGR PRPF6 HOXC5 LEP TST TRAT1 NEUROG1

Column: 41598_2018_25357_MOESM4_ESM.xlsx-Pathway_database-Unnamed_151
Caption: we queried the induced DE genes in the MSigDB database32. Nine of the top 1**5**  Supplementary table 5
Genes (263): GLI2 NUP153 MAPK3 CCND1 FOXK2 ATP2B4 PSMB9 PTGES3 CLASP2 GABBR2 RNASEH1 CDKN1B OR2S2 DYRK3 CCNH GPX2 EP300 RPS13 MNAT1 PLA2G4B LIMK1 EIF2AK3 PIGX LAMP2 RAB3B RPA4 FOXL2 HOXC6 RCC1 WNT9A SMARCD3 GHRL TP63 GCM1 BRCA1 PIGS PPID SRRM1 COMMD7 KALRN FUBP1 GRM2 HRH3 SLC2A2 PRG3 MTF1 RPS6KA2 FBLN2 DCBLD2 PRIM2 RPS27 PRRX1 GPC1 GALNT18 CD8B FABP4 IKBKG TRPM2 FLT1 XIAP HSF2 DGKK KCNN3 TRAF2 PRKCI EIF4G3 TNP1 CITED2 POLR3K SRSF7 SUGT1 PLA2G6 SMPD4 PSMD8 DPF1 GUCY2D RASA1 YWHAZ RHOB PRKX NCK2 RAD51D TRIM25 THY1 NELFE TPP1 TEAD3 MAST1 HTATIP2 HDAC9 FPR1 TYR CIAO1 ILF2 NLGN1 OR4D6 COL5A2 PLAGL1 RAN IL7 C1QBP PNOC PAK1 AR MAP4K5 RPGR CLCF1 H2BC13 ORC2 PPP1CA PAIP2B RGS2 KCND2 CDK2 MYO6 SLC36A2 OR10J1 RPL21 RNF41 CAV2 HUWE1 SEC24B KCNJ1 TTN PSMC6 FGF14 TFR2 PSME4 FBXO27 IKBKB MAPRE1 TWF2 POLG HTR1B ZAP70 PSEN1 ELL3 STK3 ZKSCAN1 DRD5 RPSA LGALS3BP TIMM23 RPL22 UBE2C MYH9 ZNF423 IGF2BP2 KPNA6 HAO1 ELP1 KCNMB2 CD3E CIT EPHA5 CDC23 GNGT2 SMARCC2 NDUFA1 TSHR SMG5 PPP1R8 HUS1 CHRNB4 PSMD6 HCRTR2 IDH3B ELF4 SPN KCNC1 OPRM1 IGFBP6 OXER1 UNG PPP2CB EIF3G EDA2R VCP LRCH4 ISG15 CCR10 SCN10A TCERG1 GPX1 GDF5 EGLN1 CBY1 PRKCG IL1B GAS2 SQSTM1 PRKG1 TOB2 MAP2K6 SMAD3 CIAO3 PTGS1 HBS1L GATA1 CDC26 YAF2 TIMELESS SLC1A6 TLR9 GP1BA SLC22A4 TLK2 GHRH NCR1 OXSM CD83 RPS8 ATP5MC2 MIS12 E2F6 GNG4 PTAFR ITGB1 LIPE KLHL2 ITK CFB PREX1 RBX1 TUBGCP6 DHCR24 PSMC4 DOCK1 TRNT1 RAD54L MSRB2 NFATC3 PPP3CB GLO1 MED17 TBX5 VLDLR CD24 TRAF7 PRKCH MKNK1 CD37 GPR15 PPOX SLC12A1 B4GALT1 RBMS2 SLC31A2 STAT5A PPIH DLEC1 PABPC4 CXCR2 CRYAB NPC1 RPS28 P2RY11 GP9 WHRN TAOK2 TNFSF13B PRKCE DRD2

Column: 41598_2018_25357_MOESM4_ESM.xlsx-Pathway_database-Unnamed_152
Caption: we queried the induced DE genes in the MSigDB database32. Nine of the top 1**5**  Supplementary table 5
Genes (254): CCND2 GABPB2 RUFY1 NPLOC4 P2RY12 TOP2A CD96 CILK1 FOXN1 HTR1D SLC26A3 CD80 NUP155 PRDM4 RAB11B HRH4 DTX1 RHOB PLBD1 KCNIP2 TNK1 IL1R1 IL6 MYL3 NDUFA13 IL10 CCNK CDC26 TMSB4Y ATP2C1 SRSF1 IFI6 MAP2K7 DDIT3 RPS3 STUB1 SELENOI MAPK4 PAWR DLG1 PARP4 OR2T1 CDC40 RAD52 SRSF9 EIF3H RPS27 KCNJ10 FADS2 ITGB3 P2RY2 RHOH PPP2R1A PSMC5 PTGS1 HSF2BP DPF2 EIF2B2 BRD8 MAPK1 VPS4A FLT3 TPPP IMP3 VPS45 RBMY1A1 GPR68 POMC TRPM5 CD84 RGS20 PRKD1 IL17F DKC1 KCNMB3 DGKQ CLIC4 GPX3 NLRP12 GALNTL5 PTPA PYY EGLN2 TFCP2L1 CITED2 GRM3 TUBGCP3 USH1C LGALS7 CDK4 SRGN PLAUR CSE1L NCOA6 KCNN4 HOMER1 PSMD9 IL7R SYCP1 FPR2 STAT5B ZKSCAN3 B4GALT4 LYAR PLA2G4C NFE2 TRAF6 GUCY2F PRKCQ SYNJ1 PTGER1 MAX PAK2 RPS14 PSMF1 PSEN2 CCR2 MED23 JUN RPL11 PIGT MXD1 GP1BA PPP1R10 CRIPTO CREBZF EDF1 CLEC3A ELP2 GPX1 LCT HELLS NAA15 PPARGC1A RAB3D HPGD DIABLO PCYT1B IFNW1 RCOR1 CKAP5 TCEA1 PTS WNT9B GP6 LMTK2 ATP5MC3 SMARCE1 TPP2 PTAFR OR4D9 GNG5 RAP2B YWHAH KCND3 PRKACA PXK ELOB MTF1 SLC2A4 GADD45A THY1 GRM4 HOXD13 SLC5A7 UAP1 PA2G4 CXCR4 VIPR1 NDUFS1 OR2H2 GFI1 GHSR YWHAZ RCHY1 HTATSF1 UPF1 GPR17 CDKN1C GLMN MAVS SMG7 PPP1CB XCL1 ARAP1 RAD9A PLG IL2 PSMC1 COL5A3 CFD PPT1 CCNH GDNF RELA DRC4 ELF5 RAB3A EBI3 EPHA8 MOV10L1 RPL22 STK4 CLOCK SNAPIN FBLN5 ZNF675 RNASEH2A RNGTT UXT TRIB1 CD3E C3AR1 KCNC3 CIDEA GATA2 KMT2A PSMD7 DRD4 SFRP5 RPS6KA3 KPNB1 PSMC3 ZNF593 TIMM50 SLC34A1 KPNA1 CD3G POLG2 TPP1 H2BC14 IGFBP7 SLC12A2 SREBF1 MKNK2 SLC37A4 TLE1 PRPS1 TYK2 MAPK7 FSCN1 TLR6 TFAP2A GHRHR FGF16 PRKCG EIF4H DZIP3 DPF1 HAO2 TP53I11 OPTN FBXO3 LIMK2

Column: 41598_2018_25357_MOESM4_ESM.xlsx-Pathway_database-Unnamed_153
Caption: we queried the induced DE genes in the MSigDB database32. Nine of the top 1**5**  Supplementary table 5
Genes (253): ATP4A FSCN2 CDKN2A CD81 PPBP WASF2 RPS14 ID4 KCNJ12 SLC38A1 MED24 RPS3A RNASET2 GPX4 ECD PSENEN PLA2G5 CDK6 HTR1A CDC40 UGDH ZNF85 CFH SREBF2 GHRH POLH TNFSF15 MST1R CD8B PRNP RERG PSME1 CMPK1 SUPT4H1 TGFB1 CXCL8 SLC2A5 GP1BB FLT4 RPS27A KCNQ1 CCR3 TUBGCP5 NDUFA2 CD74 TSC1 IL11 FBN1 MAPK6 PIGU EIF2B4 PAK3 ATP5PF DUOX1 RGS3 TRPV1 GIPR RPL23 CLN3 ZW10 PPT1 EIF5 MNAT1 SH3GL1 PRPS1L1 PSMC2 GRK1 UBA52 PAK4 TIMM8B RAE1 RIT1 IL1R2 RPS6KA5 GFI1B DUSP22 MBIP DLG4 CIDEB SLC34A1 TNF CDC45 IRF8 RNF123 XCR1 PRDX6 TPPP REST DERL1 RINT1 PYCR1 GADD45B LMTK2 KPNA2 PTGER2 EGF SRGN KRT18 RAC1 RPS15 C5AR1 KCNMB4 MCM7 NRP1 ARAP3 ESRRA RNMT CCKAR GRM4 GATA1 EIF3I ADGRF1 XPO6 PF4 COL6A3 GFAP QPRT NF1 KIR2DL4 H1-7 ICMT RPS29 CLEC3B CRIPTO IMP4 MAP3K10 PYCARD PROK1 SUGP1 EIF2AK1 CKLF FPR3 TOR1A CSNK2A2 PPP2R1B TGFA NLRP3 ELP3 TIMM50 DNAJB6 IL12B ZKSCAN4 RAF1 GNG7 PMAIP1 PPARGC1B SLC34A2 NFYA PPP1CC SOCS1 DLG5 GATA3 DHH TMPRSS3 TSSK2 TFAP2B ECE2 PLD1 RAB4A IMMT GNPAT CLC GSK3B MAPK10 RPS9 TRAF7 MAPK8 FBXO4 SRSF10 PRKCH RNF7 TCEAL1 TRIB2 PSMC6 P2RY13 WNK1 OR4E2 PMM1 DPF2 TRHDE RAD54B KCNQ2 CD80 NFATC2 PCGF6 HTR1E PTS KCNN3 LBP PSMD8 GPR176 EPHB2 HTATIP2 PEDS1-UBE2V1 HSBP1 FARS2 PCYT2 HPRT1 SLC6A1 TNFRSF8 INHBA B4GALT7 SNAI2 GHRL HDLBP OR7C1 RBBP8 TRAF1 NAA16 NFX1 NUP188 SIX3 ST14 IPO5 MXD4 SFTPD BABAM2 H2BC15 RAB13 STAT6 TAF1 ELK1 KCNF1 CCND3 CRYAA PSMC5 FOXN3 P2RY6 MSH2 FGF17 OR2T10 PAIP2 LEMD3 KCNC4 DTNA CXXC5 TRO PTGER1 MCM10 UVRAG CCNO PRKACB LGALS8 MXD1 LTK SLC12A3 HLA-DRB3 RTP1 ZBTB38 MYL4 GALNTL6 RPL23A GREM1

Column: 41598_2018_25357_MOESM4_ESM.xlsx-Pathway_database-Unnamed_154
Caption: we queried the induced DE genes in the MSigDB database32. Nine of the top 1**5**  Supplementary table 5
Genes (251): HNF4A MUSK MAPK11 EDA RASGRF1 DYSF GHSR GANAB CCR4 PSMD9 PDCD4 TLR3 GRHPR PAK4 XCR1 PRKCI IGF1R KCNJ14 KCNQ3 TGFB1 RANBP2 PRKN TUBGCP6 GP5 RNF138 RYR3 SUPT5H HRH2 BRSK1 PSMC3 QDPR TRPV2 ZWINT SH3GL2 CIDEC SH3BP4 NUP205 CDKN2AIP XPO7 PPP2R5D CLCA1 CRYAB GAA MAP3K11 RBM14 CLEC3A ARCN1 UMOD PIK3CA RPS4Y1 FOLR1 MCRS1 TAF1L DERL2 ZMIZ2 RAB3A PPY TRPV4 IPO7 TFAP4 SNW1 TPP2 KIR2DL1 EIF2B5 MED26 IL1RAP RPS15A NDUFA6 ITGA2 NOTCH4 POLI KCND3 MYL5 FOXO1 PMM2 HSF4 TPD52L1 SOD1 GLI1 COL7A1 RTKN TRH PRKCG ZKSCAN5 WNK2 RBPMS PIGV GSTP1 GSK3B GRM6 SNAP23 MACROH2A1 PRKACG MTIF2 BACE1 GRM7 CD99 SRSF11 CDCA5 RPSA VCP CD96 CD81 DPF1 RAB1A RAB5A DNAJA2 PLA2G2D NOP58 RAD54L FGF18 NMUR2 CDC23 LIPE CNBP TRIB3 GLRX2 TRIB1 IL12B PDSS1 FARSA DUOX2 GBX2 RPL24 CTNNB1 ETNK1 DLGAP5 MXI1 UBA7 MYBL2 MAPK8 GRP CLN5 TSPY1 STUB1 KIR2DS3 SLC2A8 P2RY14 GATA2 MPIG6B TPO RNF11 GPR183 SDHA RAC3 RTP2 TP53 PML RGS4 GSN ATP5PO SIX6 LYN TCERG1 CDK8 TIMM9 PRPF31 MDFI RNPS1 FBXO44 RARA TNK2 SULT2A1 SLC34A3 INHBB LGTN OR4F15 OR2T11 GHRL RIDA HTR1B HTR1F RPS6KB2 PYDC1 LTK RPRM CNOT8 DYRK2 FSHB CDC6 CFHR3 ELP1 PSME2 ING2 FBN2 MSH6 EIF2AK3 NSDHL KPNA3 CDC20 RPS15 RIT2 RPL23A EPM2A LGALS3 PAK6 PRPS2 SSR1 ELL TRAF2 CCNT1 RFC1 PLD2 PRSS2 PROKR1 DUSP22 GPC3 PAIP2B ELP4 OVGP1 GADD45G ING4 SLC12A4 KCNQ2 IL17A MAPK8IP1 ISCU PLA2G6 TPTE EIF5A NCBP1 UBA52 EIF3J RAB11B PRKCQ HRH3 KCNN2 UCHL1 NFYC TNP1 KCNG1 CCKBR PYCR1 SLC38A2 SLC6A2 EGFR ATP5F1A PPP1R12A DRD1 CYCS LILRB2 ZIC1 H2BC17 TSSK3 PTGER3 MCM2 NFYB THY1 GNG8 HTATSF1 WARS1

Column: 41598_2018_25357_MOESM4_ESM.xlsx-Pathway_database-Unnamed_155
Caption: we queried the induced DE genes in the MSigDB database32. Nine of the top 1**5**  Supplementary table 5
Genes (250): GSR TRPV5 PRKCA SSR2 DTYMK OXTR GCNT1 FBXO6 ECEL1 GRM8 C9 KCNQ3 CEACAM4 MYLK POLK MYBBP1A DMC1 GNGT1 SLC35A1 ELF3 OR2T12 TPX2 TRIB2 PRKCB IQGAP1 EGLN1 TAF5 UBP1 MYL6 UBE2E1 INHA IGFBP3 CDCA8 NDUFA9 E2F1 NKX2-5 HDAC4 PTGER4 PTGFR INTS1 RAB22A FCN3 UTP20 ICOSLG KLK8 PAK5 PRSS3 FOXO3 GEMIN4 EHMT1 ELL2 EIF2B1 CCNT2 SLC6A4 RPS6KC1 SLC12A7 EFEMP1 SEC13 CDC20 HTR2A RFC2 GCM1 UCHL3 GATA3 PLA2G2E IRAK2 RGS5 ETNK2 SNX6 YBX3 FPR1 TPP1 FSHR PTTG1IP TCF12 CCP110 QDPR BSG HABP2 RCAN3 SRSF12 MAP2K6 RNF144B MED27 NFYC PRSS2 NHERF4 ADGRG4 PLD3 LYN RPL26 MACROH2A2 IL12RB1 PDSS2 TRAF2 UBR5 SUFU ADGRB1 CITED2 FGF3 PREB TSLP TP63 PXK NDC1 CDC23 RUNX3 RAPSN GLI2 GPR19 RTP3 EIF4A2 LIN7A MAPK8IP2 IL2 SPDYA GYPC PSMC4 TWF2 HS3ST3B1 PAK6 SDHB HTATIP2 TSSK4 ALYREF PIGY ENG HPGD SDHA EDA2R PROKR2 HTR1B RAB5B KARS1 CDC37 MSRB2 PLCB2 MDFIC CLEC3B TIMP1 PRDM4 RRN3 KIR3DL2 SLC38A3 MAPK12 PSME1 LGMN XYLT1 PIK3R1 PRKCZ GP9 SLC39A1 MDM2 SNAP25 GPC4 HTR1D PRUNE1 LAMTOR5 KPNA4 KCNE1 SHTN1 RACGAP1 RTN4 NPC1 PTF1A TFDP1 MAP3K12 RARS1 YWHAH ID4 P2RY4 CCR5 LMOD1 GHSR RPS5 DPF2 RAB14 MAP2K1 RAN KCNN3 CDKN2B RBM8A XCL1 MTIF3 COL9A1 NUP210 KCNJ15 SLC26A4 NPAS2 CLCA2 H4C1 ARF6 CFI RND3 DRD2 CDC7 RPS27 WRNIP1 SNAP23 GIP ZNF423 MCM3 WNK3 ITGA2B CCR1 PAWR PSME4 ZNF10 TBL1X TRIM11 GSTP1 CNTN4 CCT3 FARSB RECQL COMMD7 ATP5F1B GLYAT DYRK2 SH3GL3 LOXL2 CTSB RPS29 PCSK2 RPS3 RPS15A TSPYL2 ERBB2 RBFOX2 WHRN MYC PPARG NT5C3A KIR2DL3 DAPK1 KCNG2 MAPKAPK2 GALR1 CLN8 TARDBP OR4F16 RAB13 TLR6 ELANE ATP6V1B1 CDK9 NCK1 RASGRF2 IL17F IKZF3

Column: 41598_2018_25357_MOESM4_ESM.xlsx-Pathway_database-Unnamed_156
Caption: we queried the induced DE genes in the MSigDB database32. Nine of the top 1**5**  Supplementary table 5
Genes (244): SLC26A5 KCNE2 MAP3K10 PTK2B PCSK5 MAPK8IP3 LYZ YARS1 TRIB1 PREX1 CD99 CLCA4 SLC6A5 CLCF1 PARN GTF2H1 DAPK2 PSMC5 KCNQ5 FGA UBXN8 COPS2 FASTKD4 INTS10 SDHC MYCN KRT1 IQGAP2 RNF217 ARFGAP3 NPAS2 H4C2 KLRC2 SLC12A9 MED1 PAK5 UXT PRKCB SGK1 KCNJ3 GIPR PRLH RAB22A MSRB3 TRIM27 PPP1R13B PYCARD CDCA5 GATA4 RPS27A SLBP TAP1 RAB27A RGS9 IL4 KIF4A IL18 RRM1 GSC2 MARK1 SEH1L PRKCSH GPR20 NEK11 IFI16 CUL1 ELAVL2 TLR1 GNGT2 EDN2 CHUK MUC20 TRAF6 OR2T2 RNASEH1 TBL1XR1 BST2 TSPAN4 PLD4 CCR10 RAB3IP RAB5C SYVN1 SH3GLB1 RTP4 VHL EIF4A3 LRP1 GABBR1 DLC1 CDKN2C NPC2 MAP2K2 PER1 PEMT TPPP FGF4 SDHB RPS6KB2 MED30 POLL PCGF6 ZNF100 LMAN1 FBXW11 INHBA SPDYC GALR3 NKX2-1 XAB2 UNC119 GNAI2 KCNG3 PLP2 EIF2AK1 CDK2 ATP5F1C TCF15 TSSK6 SERTAD1 PSME2 TLR7 ERBB3 DTX1 GCNT3 ELL3 SARS2 GHRL FPR2 EDF1 PDYN GSTZ1 SCG2 RPS6KA4 FABP1 MYEF2 DELE1 UFD1 NTSR1 HCLS1 SLC39A2 CDC23 HDAC1 GCM2 RBM14 TMPO SRSF2 HDAC5 RNF182 PFN1 CLN5 SLC38A4 KCNN4 HSD11B2 EEF1E1 IL20 UBE2L6 HTR1D STAP1 PRKCD PLA2G7 DMD CCR6 MCM4 PTAFR DUSP22 LAMTOR5 FOXO4 MAP3K13 MIB2 TRIB3 CDC42BPA PLCD1 DRD3 CD2AP NRIP1 OR4F17 E2F1 TFEC IRAK3 CENPC RB1 NCK2 TPR MAPK13 COL9A2 NOCT KRT2 NUP214 WNK4 TYK2 GJA1 RIMS1 SLC35A2 TNFSF15 HTR1E KPNA5 MAP3K20 RAB1A RARS1 ELN RHEB ATP7A IL12RB2 ITGA3 MAP2K1 PSMF1 ZDHHC17 RNPS1 SPI1 GYS2 HAPLN1 FAS NDUFAB1 RPS3A SNAP29 MYL6B PROS1 PTGFR TRPV6 CLTCL1 PIK3R2 CEACAM5 ADGRF3 RABIF ELP1 RAN HS3ST5 TRIM21 GRB14 HTATSF1 ENO1 EIF2B2 GLIS1 HTR2B ADGRB2 EGR1 RPL27 RECQL4 CACNA1A COL18A1 CTBP1 CCT4 XCR1

Column: 41598_2018_25357_MOESM4_ESM.xlsx-Pathway_database-Unnamed_157
Caption: we queried the induced DE genes in the MSigDB database32. Nine of the top 1**5**  Supplementary table 5
Genes (246): DRD1 NSD1 SRSF10 TWIST1 CDH1 EIF2AK3 EMCN TSPYL2 GLP1R EIF4B MED4 JMY GPR21 PSAP CUL2 KCNG4 MAPK14 SESN1 TLR3 CCT6A EDNRA MT1X E2F1 TXNL4A LMAN2L ZNF101 IL27 RCC1 ATP7B NDUFB6 ARFGEF2 CCR2 NPM1 DAPK3 SLC13A2 HDAC7 IFI6 RBBP5 IKZF3 PEX14 MBL2 DRD5 PROC MAP3K20 IL15 RPS6KA1 GOT2 RPL27A VAPB CIITA L1CAM LAT HBEGF RAB27B SARS2 KCNQ1 NR0B2 FOXP3 ADGRB3 PDCD4 RPL10 GCNT4 RPS16 POLA1 COL4A2 TGFB1 CEACAM6 TGFA WARS1 PSME4 PTH1R GYPC ID4 CEACAM4 FBLN1 OGN PRKCZ RPS9 RHOB SLC38A5 RNF220 MYH11 KCNG2 PRKCG IL20RA SLC35A3 EI24 PEX7 DNAH9 H4C3 PRLHR RAC1 TRAF7 RHOA TEAD1 RELB PIK3R3 KALRN RAB26 TRNT1 RASGRP1 INTS12 CLN8 PICK1 CENPE MED11 ERC1 ADGRG5 SGK2 STRADA PRKACA PLD6 FGB EGF BTK PDGFA MCM5 RNASEL HTR1E HSD17B10 RECQL5 HTR2C RABGAP1 SNAPIN DYRK2 TOMM22 CACNA1B FPR3 RASA1 SLC40A1 NKX2-5 EIF2B3 TRAT1 SEMA4D SH3GLB2 PSMC6 UBE2N PYDC1 ILF2 OR4F29 POLQ MYOCD PFN2 SCLY H6PD PTGER1 TAP2 FBXW7 CDC42BPB RAB22A NCOA6 HDAC1 EIF2B4 CDC42BPA ELF1 PPP2CA POLR1G COMP EP300 KPNA6 HAP1 PSMD14 MAP2K3 XPC NPHP3 RIT2 RPS6KA5 GJA3 SLIT2 CLCN4 MARK2 ZACN OR2T27 CEBPG FABP4 CLEC11A CMKLR1 MAP3K11 TCF7 KIF4B RPS4X TRIM32 MAP3K2 CDK4 TTN GRB2 IRF9 TUBGCP2 GTPBP4 ELP2 SDHD RYR1 HTR1F MIER1 CTBP2 MAP2K4 GHSR TNNT2 SDHA PCSK7 ATP5F1D MYL9 EEF1E1 KCNS1 TIMP1 CDCA7 RAB6A FGF6 MYEF2 SDHC GATA6 SNX1 PENK GABBR2 MAPK9 RPS3 SCG2 NEK2 COPS5 HDAC3 CCR7 NUP35 KLRC3 SGO1 ZFYVE16 EHF ITGA6 LRP12 IQCN RRM2 SQSTM1 SNAPC1 USP1 CD37 GLI1 HEPH SRSF4 PLAT IKBKE HS6ST1 GAP43 PLCE1 KCNJ4 TLR8 SEC11A GLIS2

Column: 41598_2018_25357_MOESM4_ESM.xlsx-Pathway_database-Unnamed_158
Caption: we queried the induced DE genes in the MSigDB database32. Nine of the top 1**5**  Supplementary table 5
Genes (244): SLC39A1 BAK1 CEACAM8 MED7 SDS SLC13A4 MAP2K6 EGFR ECT2 HTR4 KAT2B POT1 FABP6 SIN3A NEK4 DAXX RPS3A TEAD2 CACNA1C EI24 SUDS3 PF4 ITGAV NR2F2 GHRHR ILF3 TWF2 RPS6KA2 SH3KBP1 PSMD1 GLP2R MED12 RASSF1 EDNRB PRKACB RAB35 USP11 TNF GLIS3 RAB27A MINK1 HK1 RPS16 PGS1 HSD17B11 NPPB TLR4 RRAGA PKDREJ RHOH GLI2 LTC4S GAL IL18 SCN1B SRSF5 TRNAU1AP GOLGA5 LAT2 TRIM36 RHOC CD63 TARBP2 TMPRSS11E SNCAIP NAP1L1 SCG5 USP18 MAP3K12 RNMT RBM14 CFHR1 EIF5A SLC5A2 SRSF12 PTGFR ZNF114 SDHB SLC4A1 NUFIP1 KRIT1 POLR1G ARFIP1 ELP3 RCC1 CLEC4M OR2T29 NUP37 KLRC4 U2AF1 HDAC10 GATAD2A SCLY E4F1 PI4KA NFATC2 SIK1 CTCF FSHR DYRK3 LAMTOR5 EEF1E1 SNX2 CCR8 KCNH1 PTH2R GPR22 ELP1 ITGA2 CDC42BPG RRBP1 MYOD1 MT3 RAE1 POLR2M XRCC2 PTK2 MARK4 PLCB1 IRAG2 TGFB1I1 MAP3K3 TRIB1 CENPF WBP2NL SERPINB2 UPK1A SNAPC2 H4C4 SEC11C ERCC8 RFXAP PTEN NRBP1 OPRM1 RAD51 CCAR2 CDK1 IFNL1 FGF7 ATP5IF1 MYF5 TOMM34 CDC42BPB ELF2 CCR3 RAB28 SGK3 HAUS2 SDHD OR4F3 PLCH1 EID1 CDK6 RYR2 NPAS2 PROS1 HTR2A RAB6C EIF4G2 GJB1 EIF2B5 RNF25 HDGF PRKX IFITM2 KLF4 ATP5F1E PPP2R1A PIP5K1C HDAC3 RERG TCF7L2 TGFB1 RPS28 ADGRF4 HTR1F FBXW8 IL4 PYGB CPNE6 RAP1GAP HSD11B2 KCNQ2 EIF2AK4 COL4A3 EIF2B4 DNAI1 EPAS1 HAAO MCM6 RRM2B STRADB PLG PNPLA2 BTRC MAP3K20 RPL28 INTS2 GPX1 MYL11 MAPKAPK2 PSMF1 RPL10A CPSF1 KPNB1 GRB7 RPS17 EMD TP53 HDAC9 PDGFB KCNJ5 CUL3 CLN6 TWIST2 LAMB1 ZFYVE9 MAPK15 CNTFR NDUFS1 FGF10 CCT6B NHERF4 VCL KCNS3 FST MEP1A REC8 SOD1 CLPTM1 IL20RB FBLN5 CDH13 CEACAM5 SGO2 PROK1 CISH RPS4Y1 HCCS CCN4 IL12A PHB1 HIP1
